Paper: PMC12492542
Gene lists read by software from the paper's tables and supplementary files (Rummagene). Names were converted to human gene symbols, whatever the organism studied; row order is not kept.

Column: 12931_2025_3355_MOESM3_ESM.xlsx-sTable_1-Unnamed_1
Genes (498): A2M AARS1 ABL1 ADCY1 ADCY2 ADCY3 ADCY4 ADCY5 ADCY6 ADCY7 ADCY8 ADCY9 ADH1B ADH5 ADIPOQ ADIPOR1 ADIPOR2 AGPAT2 AGTR1 AIFM1 AKT1 AKT1S1 AKT2 AKT3 ALDH2 ALDH9A1 APEX1 APOC3 APOE APP APPL1 APTX AR AREG ARHGAP1 ATF2 ATF4 ATF6B ATG101 ATG13 ATG5 ATM ATP5PO ATR AXL BAK1 BAX BCL10 BCL2 BCL2A1 BCL2L1 BDNF BIRC2 BIRC3 BLM BMAL1 BMI1 BMP2 BMP6 BRCA1 BRCA2 BSCL2 BTK BUB1B BUB3 C1QA CACNA1A CALR CAMK4 CAMKK2 CARD10 CAT CBX7 CCL1 CCL13 CCL19 CCL20 CCL21 CCL26 CCL3 CCL4 CCL7 CCN2 CCNA2 CD14 CD40LG CD55 CD9 CDC42 CDK1 CDK7 CDKN1A CDKN2A CDKN2B CEBPA CEBPB CETP CFLAR CHCHD2 CHEK2 CISD2 CLOCK CLU CNR1 COQ7 CREB1 CREB3 CREB3L1 CREB3L2 CREB3L3 CREB3L4 CREB5 CREBBP CSF2RB CSNK1E CTF1 CTNNB1 CXCL1 CXCL12 CXCL2 CXCL5 CXCL6 CXCL8 CYCS DBN1 DCTN1 DDIT3 DGAT1 DLAT DLL3 E2F1 EDARADD EEF1A1 EEF1E1 EEF2 EFEMP1 EGF EGFR EGR1 EHMT1 EHMT2 EIF4E EIF4E1B EIF4E2 EIF4EBP1 EIF5A2 ELN EMD ENO1 ENO2 EP300 EPOR EPS8 ERBB2 ERCC1 ERCC2 ERCC3 ERCC4 ERCC5 ERCC6 ERCC8 ESR1 FADS1 FAS FBP1 FEN1 FGF21 FGF23 FGF7 FGFR1 FGFR3 FLT1 FOS FOXL2 FOXM1 FOXO1 FOXO3 FOXO4 GAPDH GCK GCLC GCLM GDF11 GDF15 GH1 GHR GHRH GHRHR GPX1 GPX4 GRB2 GRIA2 GRN GSK3A GSK3B GSR GSS GSTA4 GSTP1 GTF2H2 H2AX HBP1 HDAC1 HDAC2 HDAC3 HELLS HESX1 HGF HIC1 HIF1A HK3 HMGB1 HMGB2 HOXB7 HOXC4 HRAS HSF1 HSP90AA1 HSPA1A HSPA1B HSPA8 HSPA9 HSPD1 HTRA2 HTT IFNB1 IGF1 IGF1R IGF2 IGFBP1 IGFBP2 IGFBP3 IKBKB IKBKG IL15 IL1A IL1B IL1R1 IL2 IL2RB IL2RG IL6 IL6ST IL7 IL7R INS INSR IRS1 IRS2 IRS4 ITGA2 JAK2 JUN JUND KCNA3 KCNAB3 KL KRAS LEP LEPR LMNA LMNB1 LRP2 MAP3K14 MAP3K5 MAP3K7 MAPK14 MAPK3 MAPK8 MAPK9 MAPT MAX MDM2 MED1 MIF MLH1 MMP1 MMP10 MMP12 MMP13 MMP14 MMP2 MMP3 MMP7 MSRA MT-CO1 MT1E MTOR MVK MXD1 MXI1 MYC MYD88 MYLK NBN NCOR1 NCOR2 NFE2L1 NFE2L2 NFKB1 NFKB2 NFKBIA NGF NGFR NLRP3 NOG NR3C1 NRAS NRG1 NUDT1 PAPPA PARP1 PCK1 PCMT1 PCNA PDGFB PDGFRA PDGFRB PDPK1 PECAM1 PEX5 PIAS4 PIDD1 PIGF PIK3CA PIK3CB PIK3CD PIK3R1 PIK3R2 PIK3R3 PIN1 PLAU PLAUR PLCG1 PLCG2 PMCH PML POLA1 POLB POLD1 POLG PON1 POU1F1 PPARA PPARG PPARGC1A PPM1D PPP1CA PRDX1 PRKAA1 PRKAA2 PRKAB1 PRKAB2 PRKACA PRKACB PRKACG PRKAG1 PRKAG2 PRKAG3 PRKCA PRKCB PRKCD PRKCQ PRKDC PROP1 PSAT1 PSEN1 PTEN PTGES PTGS2 PTK2 PTK2B PTPN1 PTPN11 PYCR1 RACK1 RAD51 RAD52 RAE1 RB1 RB1CC1 RECQL4 RELA RELB RET RFC4 RGN RHEB RICTOR RIGI RIPK1 RORA RPA1 RPS6KA5 RPS6KB1 RPS6KB2 RPTOR S100B SDHC SERPINB2 SERPINE1 SESN1 SESN2 SESN3 SHC1 SIN3A SIRT1 SIRT3 SIRT6 SIRT7 SLC13A1 SNCG SOCS2 SOD1 SOD2 SP1 SPRTN SQSTM1 SST SSTR3 STAT3 STAT5A STAT5B STK11 STUB1 SUMO1 SUN1 SYK TAB1 TAB2 TAF1 TBP TCF3 TERF1 TERF2 TERT TFAP2A TFDP1 TGFB1 TICAM1 TIMP1 TIMP2 TIRAP TLR4 TMEM67 TNF TNFAIP3 TNFRSF10C TNFRSF11A TNFRSF11B TNFRSF13C TNFRSF1A TNFRSF1B TNFSF11 TNFSF13B TNFSF14 TOP1 TOP2A TOP2B TOP3B TOPORS TP53 TP53BP1 TP63 TP73 TPP2 TRADD TRAF1 TRAF2 TRAF3 TRAF6 TRAP1 TRIM25 TRPS1 TRPV1 TSC1 TSC2 TXN UBB UBE2I UCHL1 UCP1 UCP2 UCP3 ULK1 VCAM1 VCP VEGFA VEGFC WNT2 WRN XIAP XPA XRCC5 XRCC6 YWHAZ ZAP70 ZMPSTE24

Column: 12931_2025_3355_MOESM3_ESM.xlsx-sTable_2-Unnamed_1
Genes (785): AATF ABL1 AHR AIP AIRE ANKRD1 APBB1 APC APEX1 AR ARID1A ARID1B ARID3A ARNT ARX ASCL1 ASH1L ASXL1 ATF1 ATF2 ATF3 ATF4 ATF5 ATF6 ATF7 ATM ATOH1 ATRX BACH1 BACH2 BARD1 BARX2 BATF BCL11A BCL3 BCL6 BDP1 BHLHE41 BIN1 BMAL1 BMAL2 BMI1 BPTF BRCA1 BRCA2 BRD7 BRIP1 BRPF1 BTAF1 BTF3 BTG2 CBFA2T3 CBFB CBX7 CBX8 CDC5L CDCA7L CDX1 CDX2 CEBPA CEBPB CEBPD CEBPE CEBPG CEBPZ CHD4 CHD8 CIITA CITED2 CLOCK CNBP CNOT7 CNOT8 COPS5 CRABP2 CREB1 CREB3 CREB3L1 CREB3L4 CREB5 CREBBP CREG1 CREM CRTC1 CRX CTBP1 CTCF CTCFL CTNNB1 CTNNBIP1 CUX1 DACH1 DAXX DBP DDB1 DDB2 DDIT3 DDX5 DEAF1 DEDD DEK DENND4A DLX3 DLX4 DLX5 DMAP1 DNMT1 DNMT3A DNMT3L DR1 DRAP1 DUX4 E2F1 E2F2 E2F3 E2F4 E2F5 E2F6 E2F7 E2F8 E4F1 EAF1 EAPP EBF1 EBF3 ECD EED EGF EGR1 EGR2 EGR3 EHF EHMT2 EIF2AK2 ELF1 ELF2 ELF3 ELF4 ELK1 ELK3 ELK4 ELL EN1 ENO1 EOMES EP300 EPAS1 ERCC2 ERF ERG ESR1 ESR2 ESRRA ESRRB ESRRG ETS1 ETS2 ETV1 ETV3 ETV4 ETV5 ETV6 ETV7 EVX1 EWSR1 EZH2 FHL2 FIGLA FLI1 FOS FOSB FOSL1 FOSL2 FOXA1 FOXA2 FOXA3 FOXC1 FOXC2 FOXD3 FOXE1 FOXF1 FOXF2 FOXG1 FOXH1 FOXI1 FOXJ1 FOXK2 FOXL1 FOXL2 FOXM1 FOXN1 FOXN4 FOXO1 FOXO3 FOXO4 FOXP1 FOXP2 FOXP3 FOXQ1 FUBP1 FUBP3 FUS GABPA GABPB1 GABPB2 GATA1 GATA2 GATA3 GATA4 GATA5 GATA6 GBX2 GCM1 GCM2 GFI1 GFI1B GLI1 GLI2 GLI3 GLIS3 GRHL1 GSC GTF2A1 GTF2B GTF2F1 GTF2I GTF3A GZF1 HAND2 HAX1 HBP1 HCFC1 HDAC1 HDAC10 HDAC11 HDAC2 HDAC3 HDAC4 HDAC5 HDAC7 HDAC9 HDGF HES1 HES6 HEXIM1 HEY1 HEY2 HEYL HHEX HIC1 HIF1A HIF3A HINFP HIPK2 HIRA HIVEP2 HLF HLTF HLX HMG20B HMGA1 HMGA2 HMGB2 HMGN1 HNF1A HNF1B HNF4A HNF4G HNRNPD HNRNPR HOPX HOXA1 HOXA10 HOXA11 HOXA4 HOXA5 HOXA7 HOXA9 HOXB1 HOXB13 HOXB4 HOXB7 HOXC10 HOXC11 HOXC13 HOXC6 HOXC8 HOXC9 HOXD1 HOXD13 HOXD3 HOXD9 HR HSF1 HSF2 HSF4 HTATIP2 ID1 ID2 ID3 ID4 IFI16 IKBKB IKZF1 ILF2 ILF3 ING1 ING2 ING4 IRF1 IRF2 IRF3 IRF4 IRF5 IRF6 IRF7 IRF8 IRF9 ISL1 JARID2 JDP2 JUN JUNB JUND KAT2B KAT5 KAT6A KCNIP3 KDM2A KDM4B KDM4C KHDRBS1 KHSRP KLF1 KLF10 KLF11 KLF12 KLF13 KLF14 KLF15 KLF16 KLF2 KLF3 KLF4 KLF5 KLF6 KLF7 KLF8 KLF9 L3MBTL1 LCOR LDB1 LEF1 LHX2 LHX3 LHX4 LIMD1 LIN28A LMO2 LMO3 LMO4 LMX1B LRRFIP1 LYL1 MAF MAFA MAFB MAFF MAFG MAFK MAL MAML1 MAX MAZ MBD1 MBD2 MCM2 MCM5 MDM2 MDM4 MECP2 MED1 MED15 MED23 MEF2A MEF2B MEF2C MEF2D MEIS1 MEIS2 MEN1 MITF MLLT10 MLLT3 MLX MLXIPL MRTFA MSC MSX1 MSX2 MTA1 MTA2 MTA3 MTF1 MXD1 MXD4 MXI1 MYB MYBBP1A MYBL1 MYBL2 MYC MYCN MYF6 MYOCD MYOD1 MYOG MZF1 NAB1 NAB2 NANOG NCOA1 NCOA2 NCOA3 NCOA4 NCOA6 NCOR1 NCOR2 NELFB NELFCD NEUROD1 NEUROG3 NF1 NFAT5 NFATC1 NFATC2 NFATC3 NFE2 NFE2L1 NFE2L2 NFIA NFIB NFIC NFIL3 NFIX NFKB1 NFKB2 NFKBIA NFKBIB NFKBIZ NFRKB NFYA NFYB NFYC NHLH2 NKX2-1 NKX2-2 NKX2-3 NKX2-5 NKX3-1 NONO NOTCH3 NPAS2 NPAS3 NPM1 NR0B1 NR0B2 NR1D1 NR1H2 NR1H3 NR1H4 NR1I2 NR1I3 NR2C2 NR2E3 NR2F1 NR2F2 NR2F6 NR3C1 NR3C2 NR4A1 NR4A2 NR4A3 NR5A1 NR5A2 NRF1 NRIP1 NRL NUPR1 OLIG2 ONECUT1 ONECUT2 OTX1 OTX2 PA2G4 PARP1 PAWR PAX1 PAX2 PAX3 PAX4 PAX5 PAX6 PAX8 PBX1 PBX2 PCBD1 PCGF2 PDCD11 PDX1 PER1 PER2 PGR PHB2 PHF10 PHF8 PHOX2A PHOX2B PIAS1 PIAS2 PIAS3 PIAS4 PIR PITX1 PITX2 PITX3 PKNOX1 PLAG1 PLAGL1 PLAGL2 PML POLR1A POLR1H POU1F1 POU2AF1 POU2F1 POU2F2 POU2F3 POU3F1 POU3F2 POU3F4 POU4F1 POU4F2 POU5F1 PPARA PPARD PPARG PPARGC1A PRDM1 PRDM14 PRDM2 PREB PROX1 PTF1A PTMA PTTG1 PURA RAD51 RARA RARB RARG RB1 RB1CC1 RBBP7 RBL1 RBL2 RBMX RBPJ REL RELA RELB REST RFX1 RFX2 RFX3 RFX5 RFXANK RFXAP RNF14 RORA RORC RREB1 RUNX1 RUNX1T1 RUNX2 RUNX3 RUVBL1 RXRA SALL3 SALL4 SATB1 SATB2 SCAND1 SCD5 SEC14L2 SERTAD1 SETBP1 SF1 SFPQ SHOX SHOX2 SIM2 SIN3A SIRT1 SIRT2 SIRT3 SIX1 SKI SKIL SLA2 SLC2A4RG SMAD1 SMAD2 SMAD3 SMAD4 SMAD7 SMARCA1 SMARCA4 SMARCB1 SMG6 SMURF2 SNAI1 SNAI2 SND1 SNIP1 SNW1 SOX10 SOX11 SOX17 SOX2 SOX4 SOX5 SOX6 SOX9 SP1 SP100 SP2 SP3 SP4 SP7 SPDEF SPEN SPI1 SPIB SPIC SRCAP SREBF1 SREBF2 SRF SRSF1 SRY SSB SSX2 STAT1 STAT2 STAT3 STAT4 STAT5A STAT5B STAT6 SUGP1 SUPT3H SUZ12 TAF1 TAF4 TAF5 TAL1 TBC1D22A TBL1X TBP TBPL1 TBR1 TBX2 TBX20 TBX21 TBX3 TBX5 TCF12 TCF19 TCF3 TCF4 TCF7 TCF7L2 TCFL5 TEAD1 TEAD4 TEF TFAP2A TFAP2B TFAP2C TFAP4 TFCP2 TFCP2L1 TFDP1 TFDP3 TFEB TFPT TGIF1 THRA THRB TIAL1 TLE3 TLE5 TLX1 TNFAIP3 TOB1 TOP2B TP53 TP53BP1 TP63 TP73 TRAF6 TRERF1 TRIB3 TRIM16 TRIM22 TRIM25 TRIM28 TRIP6 TRPS1 TRRAP TSC22D1 TSC22D3 TSG101 TTF2 TWIST1 TWIST2 UBP1 UBTF UHRF1 UPF1 UPF2 URI1 USF1 USF2 UTF1 VDR VEZF1 VHL WDR5 WT1 WWP1 WWTR1 XBP1 XPC XRCC5 XRCC6 YBX1 YEATS4 YY1 ZBTB14 ZBTB16 ZBTB17 ZBTB2 ZBTB5 ZBTB7A ZEB1 ZEB2 ZFHX3 ZFP36 ZFP36L1 ZHX2 ZIC1 ZIC2 ZIC3 ZMYND11 ZNF143 ZNF148 ZNF160 ZNF175 ZNF202 ZNF217 ZNF224 ZNF239 ZNF24 ZNF267 ZNF300 ZNF335 ZNF350 ZNF382 ZNF383 ZNF410 ZNF423 ZNF444 ZNF76
